Paper: PMC8067423
Source: Rummagene, which extracts columns of genes from supplementary tables. Genes are given as human symbols even where the study used another organism, and not in the table's order.

Column: foods-10-00784.nxml--Sample
Caption: T2 relaxation time and peak area of the three water populations are shown in **Table 1**  NMR parameters, unfrozen water content, and total SH content of large yellow croakers during dehydrationT2b(ms)S3S9S18S30F3F9F18F30
Genes (6): FAU TBXT RPS18 F9 F3 MAMLD1
